Gene lists read by software from the paper's tables and supplementary files (Rummagene). Names were converted to human gene symbols, whatever the organism studied; row order is not kept.

Genes (274): ABHD5, ACAT2, ACTG1, ADAMDEC1, AKIP1, ALDH3A2, ANLN, AP1M2, ARAF, ARHGAP29, ARL6IP5, BCAP31, BCL2L2, BEND6, BLCAP, BLZF1, BPNT2, BRIP1, BRK1, BTBD19, CALD1, CAPN3, CCR3, CD84, CD9, CDK2, CDKN1A, CEP55, CKAP2L, CLASP1, CLIC4, CLIC5, CLU, CMPK2, CMTM4, CNBP, CNKSR3, COL5A3, COPS9, COX7A1, COXFA4, CRISPLD2, CROT, CRTAP, CRYAB, CRYM, CTNS, CUX1, CXCL8, DAPK2, DDB2, DENND2A, DHRS12, DHX32, DNM3, DPAGT1, DRG1, DSTN, DYNLL1, DYRK3, E2F8, ECM1, EDEM2, EEF2, EGLN3, EHD3, EML2, ENDOD1, ERCC6L, ESM1, EXOC3L2, F11R, F2, FADS3, FARP2, FBXO15, FBXW4, FCER2, FGD2, FMO2, FRMD4B, FTL, FUS, FXYD4, GAS2L1, GDA, GEN1, GJA10, GLRX, GNAS, GNAZ, GNB3, GOLGA7B, GP1BA, GP5, GSR, GSTM1, H2AC6, H2BC5, HAP1, HAX1, HMGB3, HNRNPC, HSF2BP, HSPA8, HSPB7, ID2, IDI1, IFI27, IFI44L, IFI6, IFT57, IL4I1, IRAG1, ITGA2, ITGA2B, JDP2, JTB, KCTD14, KLF3, KLHL30, KLRF2, KRTCAP3, LETMD1, LGR5, LRRC28, LRRC63, LTC4S, LY6E, LY6G6F, MAG, MAGED2, MAP2, MAPK14, MAPRE2, MFSD2B, MINDY3, MMD, MMP9, MOV10L1, MPIG6B, MRAS, MRPS6, MS4A14, MTURN, MYL9, MYLK, NAPSA, NCK2, NEDD4, NGRN, NNAT, NONO, NOX5, NPPA, NPTX1, NUP210L, ODC1, ORMDL3, P2RX1, P3H3, P4HTM, PARVB, PDE3A, PDZD11, PGM1, PGRMC1, PIP4K2A, PKD2L1, PMF1, POLR1D, PPFIBP2, PRAF2, PRKAG2, PRPSAP1, PSMA6, PTGIR, PTPN13, PTPRN2, PYGL, QSOX1, RAB13, RAB27B, RAB2A, RAB37, RAMP3, RBM3, RBPMS, RBPMS2, REEP2, REXO2, RGS10, RHOBTB3, RILPL2, RNF10, ROM1, RSU1, RXFP2, S100A1, SCD, SCN11A, SEC14L5, SELENOK, SERF2, SGSH, SH3BGR, SH3KBP1, SHLD2, SLC12A8, SLC25A17, SLC40A1, SLC6A4, SLC6A6, SLFN14, SNRPA1, SNRPN, SPATA33, SQLE, SRD5A1, SRPK3, SRXN1, SSU72, ST6GALNAC6, ST7, STIL, SUV39H1, SV2B, SYN1, SYNJ2BP, TAC3, TAFAZZIN, TBC1D13, TFPI, TGM2, TIMP3, TLE2, TMBIM6, TMCC2, TMEM25, TMEM61, TOM1L1, TREML1, TSPAN17, TSTD1, TUBA4A, TUBB1, UBE2F, UBE2V2, UBXN2A, UCHL3, ULK3, ULK4, VASP, VCL, VDAC3, VIM, VMAC, VPS52, VSTM4, VTCN1, WDFY1, XPNPEP2, YPEL4, YPEL5, ZBP1, ZDHHC2, ZDHHC7, ZFYVE1, ZMYM3, ZNF207, ZNF329, ZNF331, ZNF75D, ZYX
Column: Table3.xlsx-Tabelle2-Gene_name

Genes (783): ABCA9, ABCG1, ABHD14B, ABHD5, ABL1, ACAD10, ACAD9, ACAT1, ACOD1, ACSS2, ACTB, ACTG1, ACTN3, ACTR3B, ACTR5, ADAMTS3, ADARB1, ADCY3, AGER, AICDA, AK1, AKAP8, AKIP1, AKNA, ALAS2, ALDH3A2, ALDH6A1, ALDOC, ALG1, ALOX12, ANGPT1, ANKRD22, ANKRD54, ANLN, ANXA8L1, AOC3, AP1M2, AP3S1, APP, AQP11, AQP9, ARHGAP1, ARHGAP28, ARHGAP29, ARHGAP30, ARHGAP33, ARHGEF17, ARL3, ARL6IP5, ASF1B, ASPM, ATAD1, ATG13, ATG9B, ATOX1, ATP5IF1, ATP5MF, ATP6V0E1, ATP6V1E1, ATXN7L1, AUNIP, AURKB, AXIN2, B2M, BAIAP2L1, BAIAP2L2, BANP, BCAP31, BCAT1, BCL2A1, BCL6, BCO2, BEGAIN, BEND6, BIRC5, BLVRB, BLZF1, BRIP1, BRK1, BRPF1, BSPRY, BTBD19, BTG3, BUB1, C5AR1, CA12, CACNA1B, CALD1, CAMK4, CAPN3, CASP7, CCDC138, CCDC157, CCDC85C, CCNA2, CCNB1, CCR3, CCR7, CD2, CD27, CD28, CD5, CD55, CD6, CD84, CD8A, CD9, CDC25A, CDC25B, CDCA2, CDCA7, CDCA8, CDH1, CDKN1A, CENPF, CENPL, CENPS, CENPT, CEP152, CEP55, CFAP126, CGREF1, CHAF1A, CHN1, CIT, CKAP2L, CKB, CKS1B, CKS2, CLASP1, CLHC1, CLIC4, CLIC5, CLIP1, CLK3, CLU, CMAS, CMPK2, CMTM4, CNKSR3, COL5A3, COMMD6, COX20, COX7A1, COXFA4, CRISPLD2, CROT, CRTC1, CRYAB, CRYBA1, CRYM, CSKMT, CSTB, CTNS, CTRC, CTSZ, CUX1, CXCL16, CXCL5, CYTH4, DAPK2, DAPL1, DBI, DBP, DCXR, DDT, DDX39A, DDX55, DEDD2, DENND2A, DENND5A, DEPDC1, DGAT2L6, DHRS12, DHX32, DIP2A, DNA2, DNAH2, DNAJA4, DNAJB1, DNASE1, DNM3, DNMT1, DOCK7, DPAGT1, DPF2, DPM2, DRG1, DSTN, DTNA, DYNLL1, DYRK3, E2F1, E2F7, E2F8, ECM1, EDEM2, EEF2, EGLN3, EGR1, EGR2, EHD3, EIF2AK2, EIF3F, ELOC, ELP6, EMC3, EML2, ENDOD1, EPHA10, EPSTI1, ERCC6L, ERGIC3, ERLN, ESM1, ETV5, EXOC3L2, EXOSC10, EZH2, F11R, F2, F2RL2, F2RL3, FADS1, FAHD1, FAM111B, FAM120B, FAM50A, FAM8A1, FANCA, FANCC, FANCD2, FAR2, FBXO10, FBXO15, FBXO5, FCER1A, FCER1G, FCGRT, FEN1, FERMT3, FGD2, FGF1, FIGNL1, FNTB, FOXM1, FOXO4, FREM1, FRMD6, FTH1, FTL, FUS, FXYD4, FZD2, GABBR1, GAS2L1, GATM, GDI1, GEN1, GGACT, GHITM, GIMAP5, GINS1, GINS4, GIPR, GJA10, GK, GKAP1, GLCCI1, GLE1, GLRX, GLRX2, GMNN, GNAO1, GNAS, GNAZ, GNB3, GNG11, GOLGA7B, GP1BA, GP5, GRAP2, GRB2, GSR, GSTM1, GSTM3, GTF2H2, GUCY1A1, GUCY2C, GUSB, GZMK, H1-2, H2AC6, H2BC5, H3-3B, H4C14, HAP1, HASPIN, HAX1, HDC, HEPACAM, HERC6, HIBCH, HJURP, HK1, HMGB1, HMGB2, HMGB3, HMGN5, HMGXB3, HNRNPC, HNRNPUL1, HOMEZ, HOXA1, HSD17B12, HSF2BP, HSPA8, HSPB7, HTR2A, HYKK, HYLS1, ICOS, IFI44, IFI44L, IFI6, IFIH1, IFIT1, IFT25, IFT57, IL10, IL18, IL1B, ILK, IMPDH2, ING3, INO80, IPO13, IQGAP3, IRAG1, ISG15, ITGA2, ITGA2B, ITGA9, JDP2, JUP, KCTD14, KHDRBS1, KIF12, KIF15, KIF18B, KIF24, KIF2C, KIF4A, KIFC1, KLF11, KLHL12, KLHL30, KNSTRN, KPNA2, KREMEN1, KTN1, KYNU, LAMA5, LANCL2, LETMD1, LGALSL, LGMN, LIMS1, LIN52, LRRC25, LRRC28, LTBP2, LTC4S, LY6G6C, LY6G6D, LY6G6F, LYPD6, LYSMD4, MAD2L1BP, MAG, MAGED2, MAN2C1, MAP2, MAPDA, MAPK14, MAPK6, MAPRE2, MARCKSL1, MAVS, MAX, MCM10, MCM3, MCM4, MCM5, MCM7, MCTP1, MCU, MEST, METTL23, METTL2A, MFSD2B, MINDY3, MIOS, MIS18A, MIS18BP1, MKI67, MKRN1, MMD, MMP9, MMUT, MND1, MOB1B, MOV10L1, MPIG6B, MPL, MPLKIP, MPP1, MRAS, MRPL1, MRPL33, MRPS6, MS4A7, MSC, MTURN, MTUS1, MX2, MXD4, MYCBPAP, MYL3, MYLK, MYOM3, NABP1, NAPSA, NCAPD3, NCAPG, NCAPG2, NCAPH, NDC80, NEIL3, NEK2, NEK8, NFX1, NFYA, NGRN, NICN1, NLK, NOTCH3, NOX5, NPHP4, NPPA, NPTX1, NRAP, NT5C3A, NUP210L, NUSAP1, OAS2, OCIAD2, ODC1, OGFOD3, OGG1, OPTN, ORC1, ORMDL3, OSR2, P2RX1, P2RY1, P2RY2, P3H3, PANK4, PAPOLB, PARD3, PARD3B, PARP9, PARVB, PAWR, PAXX, PCGF2, PCLAF, PCNA, PDE2A, PDE3A, PDGFD, PDLIM1, PDZD11, PECAM1, PER2, PEX10, PGAM1, PGRMC1, PIAS2, PIAS3, PIK3IP1, PILRA, PIP4K2A, PKHD1L1, PKP2, PLA2G4A, PLIN2, PLK4, PLXNB3, PM20D2, PMEL, PMF1, PMPCB, PNKD, PNP, POLA2, POLR1D, PRAF2, PRDM11, PRDM15, PRKAG2, PRKG1, PRMT2, PROCR, PROS1, PRPSAP1, PSMA6, PSMD5, PTAFR, PTGIR, PTGS1, PTGS2, PTPRB, PTPRR, PTRHD1, PTTG1, PYGL, QARS1, QDPR, QSOX1, RAB13, RAB26, RAB27A, RAB27B, RAB2A, RAB32, RAB37, RAB4A, RAB8A, RAD18, RAD51, RAD54B, RALB, RAMP3, RASSF6, RBM14, RBM23, RBM3, RBMS2, RBPMS, RBPMS2, RCC1, REEP2, RETREG3, REXO2, REXO5, RFC4, RFESD, RGCC, RGS1, RGS10, RGS14, RGS18, RGS20, RHEX, RHOBTB1, RHOBTB3, RHOQ, RIGI, RILPL2, RIN2, RIOK3, RIPOR3, RMND5B, RNASEH2A, RNF10, ROM1, RPAIN, RPL11, RPL8, RPS26, RPSA, RRAGD, RRM1, RRM2, RRP1B, RSAD1, RSU1, RTP4, RXFP2, S100A1, SAMM50, SAP25, SCCPDH, SCIN, SCML4, SCN2A, SDC4, SDHAF4, SDS, SEC11A, SEC14L5, SELENOK, SELP, SERF2, SERINC2, SERP1, SERPINC1, SERPINE1, SFT2D1, SGO1, SH3BGR, SH3KBP1, SHCBP1, SIDT1, SIRAL1, SKA1, SKA2, SKA3, SKP2, SLAIN2, SLC15A1, SLC22A23, SLC25A17, SLC25A2, SLC25A20, SLC25A27, SLC39A8, SLC40A1, SLC6A20, SLC6A4, SLC7A6, SLC7A8, SLC9A9, SLFN14, SMARCD3, SMC2, SMO, SMOX, SNRPA1, SNRPN, SNX20, SOD3, SORT1, SP2, SPAG5, SPARC, SPC24, SPRED2, SRD5A1, SRGN, SRP72, SRPK3, SRXN1, SSU72, SSX2IP, ST6GALNAC6, ST7, ST8SIA5, STAG3, STEAP3, STIL, STMN1, STRIP2, STX11, STX17, SUCNR1, SUN2, SUV39H1, SV2B, SYN1, SYN2, SYNJ2BP, SYNPO2, SYT11, TAGAP, TAL1, TCF19, TCF25, TCN1, TDRD7, TEF, TENM4, TFPI, THAP8, THEMIS, THOC3, TIGD3, TIMD4, TIMP2, TIMP3, TM6SF2, TMBIM4, TMBIM6, TMCC2, TMCO2, TMEM178A, TMEM198, TMEM204, TMEM220, TMEM69, TMEM9B, TMIGD3, TMOD2, TNR, TOB1, TOGARAM2, TOM1L1, TOMM40L, TOP2A, TPM4, TPPP3, TPX2, TRAIP, TREML1, TRIM38, TRIM58, TRIP13, TRIT1, TROAP, TSPAN17, TSPAN7, TTC7A, TTI1, TUBA4A, TUBB1, TUBGCP3, TXLNA, TYMS, UBASH3A, UBB, UBE2C, UBE2E1, UBE2F, UBE2V2, UBR7, UBXN2A, UCHL3, ULK4, USP25, USP46, UXT, VAMP1, VASH1, VASP, VCL, VDAC3, VMAC, VPS16, VSTM4, VTCN1, VWA5B2, VWF, WDFY1, WEE1, WSB1, XRCC2, XRRA1, YARS1, YJU2, YME1L1, YPEL5, YTHDF1, ZBP1, ZDHHC2, ZDHHC7, ZFYVE1, ZGRF1, ZMAT2, ZMYM3, ZNF185, ZNF207, ZNF25, ZNF471, ZNF502, ZNF583, ZNF74, ZNF75D, ZNFX1, ZPBP, ZWINT, ZYX
Column: Table4.xlsx-Tabelle1-Gene_name

Paper: PMC12507569
